Paper: PMC11137895
Gene lists read by software from the paper's tables and supplementary files (Rummagene). Names were converted to human gene symbols, whatever the organism studied; row order is not kept.

Column: 13052_2024_Article_1672.nxml-Table_3-Gene
Genes (34): DIO3, THRB, SLC16A2, TG, PAX8, NKX2-5, TTF2, THRA, DUOX2, TUBB1, NTN1, SLC5A5, SLC26A7, HOXD3, IYD, HHEX, SLC26A4, GNAS, JAG1, GLIS3, SECISBP2, DNAJC17, DUOX1, DUOXA2, CDCA8, TSHR, DUOXA1, DIO2, TPO, TBX1, DIO1, HOXB3, TTF1, ASXL3
